Source: Rummagene, which extracts columns of genes from supplementary tables. Genes are given as human symbols even where the study used another organism, and not in the table's order.

Genes (9): DACT2, DLL1, DYNLT2, KIF25, SMOC2, TBP, THBS2, TTLL2, UNC93A
Column: fgene-16-1501876.nxml-TABLE_1-Gene_ID

Genes (7): IGF2R, KIF25, PDE10A, SLC22A3, TCP1, THBS2, UNC93A
Column: fgene-16-1501876.nxml-TABLE_3-Target-geneID

Genes (8): ANKRD50, ARHGAP30, DBX1, EHBP1, EPB41L5, FSHR, KPNA6, TLR6
Column: fgene-16-1501876.nxml-TABLE_4-Target_gene

Paper: PMC11906663
